Paper: PMC5517520 (part 6 of 64)
Source: Rummagene, which extracts columns of genes from supplementary tables. Genes are given as human symbols even where the study used another organism, and not in the table's order.

Column: 41598_2017_5960_MOESM5_ESM.xlsx-Supplementary_Table_5-Unnamed_4
Caption: (PKSP) search to identify novel putative substrates of these kinases. The resulting search produced 1234**5**  Supplementary Table 5
Genes (1242): WNK1, CBX4, SRSF3, SLCO4C1, MGAM2, KIF3A, ZDHHC7, RPL37, GZMM, PARP2, CCNL2, EPX, ARGLU1, PRR23D1, TBX3, HOXA3, PHF7, THEM4, NDRG2, IAH1, DGKD, EIF2B1, UNC13D, NIT2, HIPK3, CD44, ADAMTS15, CWC25, CCDC157, ALDH3B2, MNMIP1, TACC2, WHAMM, COL6A3, ASH1L, IL3RA, MAP3K21, PDS5B, FOXG1, CAMSAP2, SPCS1, ARAP3, FZR1, DNAJC5B, COBL, TMEM74, C2CD3, OTC, KCNH7, UNC80, KIF16B, PTPRM, TGFB1I1, PWWP2B, LMTK1, DGKZ, FBLL1, OTOG, CWF19L1, PRICKLE2, ABCA12, LACTBL1, EMSY, ZMYM3, TAF4, CARD10, RBM23, PPARGC1B, FARP1, BIN2, USP4, TLR8, DYNC2I1, CHERP, USP11, GLYR1, TARS3, STRADB, H2AC4, CACNG3, SON, GLI2, MAP7, H2AC25, DOCK5, PROM2, TMEM127, SRRM5, CDSN, KYNU, TDRD12, CLASRP, SRSF7, FOXD4L3, TCFL5, SFSWAP, CFAP97, SLC39A11, KAT6B, NCBP3, SPTBN5, PPP1R1C, LIMD1, ELL3, SAMD11, MAP3K9, TBC1D32, NOX4, BLM, H2AC18, RSF1, POLR2I, GAB2, ZNF335, WNK2, PTPRA, PLAAT1, PLLP, CYP4F2, NPEPPS, STARD9, LBR, AHNAK2, MYL5, PEG3, JAK3, ZBTB17, OR52N4, RALGAPA1, TACR3, ANKHD1, EVI5, RNPS1, LHX9, FOXD4, TRMT44, TMEM216, CYB5R4, C16orf90, CYP4F3, FAM53C, DDN, ADRA2C, KIAA0930, MITF, NFATC1, CKMT2, PROSER2, INTS10, ATG9A, TBX22, PER3, LIN7A, PAX1, P2RY1, FLNC, FGD6, CECR2, IL4, PTCHD4, P2RY12, CNTN4, TRIM42, CACNA1H, SP110, TENM4, PRMT5, PKHD1, SLC30A10, AKIRIN1, CACNA1E, MCM6, TOP2B, NCLN, HIVEP3, ARMH1, SRRM1, GLI3, PPP1R16B, SASH1, FOXO1, PSG3, PCDHA5, CEP55, FLG, SCAF11, CORIN, NADK, PDZRN3, HMCN2, SOX4, EXT1, MTOR, POMGNT1, MBD1, ECT2, EXPH5, AKAP12, INPP5F, PLEKHG2, ITSN1, SOD2, SCAPER, ZNF770, CTSD, PDE2A, PRR35, ESPL1, SYNPR, AFTPH, SIGLEC9, DSP, CCT8L2, KIAA1210, ALPK3, LYPD6B, ETAA1, RALGPS1, DNAJC5, ULK2, TRPV3, SMG1, LDAF1, FRS3, MAGEB18, APOL6, FOXO4, NCOA4, CHD8, ZC3H3, PPP1R16A, RPS6KA1, KBTBD7, MAP3K3, CNNM2, ZNF341, CACNB2, WNT4, KIF19, RASAL3, TMPO, DPAGT1, BEST1, CEP350, MCM4, ZFP37, IL9R, CPLANE1, NPAP1, RFT1, ANOS1, RFX4, DHX37, HCN1, USP17L7, JAK2, DDX23, MPHOSPH9, ZCCHC10, ADCY6, SRRM3, RECQL5, DCX, RASSF8, RUBCNL, DENND4B, ITPRID1, KDM4C, SLC35H1, KMT2D, KCNA2, FBF1, CDAN1, PCNT, CKM, ABCC10, SRGAP2, RTBDN, RSRC2, ANGPTL4, ATP8B4, M6PR, ZNF574, FOXE1, PSMD8, ZSWIM8, NFATC2, TRIP12, STARD3, NPAS3, H2AB2, POLE2, PRPF38A, HOXD13, PKN1, SLC5A10, MYO18B, ING5, SRSF1, SAMD14, AZI2, FBN2, SAMD9L, CACNG4, CFAP299, TOP3A, ELL2, KIF5B, MICALL2, GTF3A, MAP9, RGL3, SLC35D1, PEG10, CAVIN1, SETD5, MARF1, STAC, STOX2, CDK12, RIMBP2, HHIPL2, OBSCN, NFKB2, RNF214, SETX, TNIK, KIF23, SVIL, CCDC186, SPECC1L, CKMT1B, NOL8, SLC66A1, MYOF, ALOX5AP, EDC3, SRRM2, MYLK2, DAPK1, SCAF8, ADCY5, MOK, IQSEC2, SLC4A5, SRSF4, ZIM2, CEP192, CNKSR3, PLEKHA4, GCM1, FGF14, PPP1R12B, ZC2HC1B, NDUFA10, ADCY8, VAX2, FSBP, TMPRSS11E, EPHB6, PHF8, N4BP2, COL6A6, ARHGEF16, MRC2, NOD1, TTC16, TEKT4, CASZ1, FAM124A, MTFR1, DDX39B, MYO1G, TRAPPC12, ZMAT5, CUEDC1, PRKCD, MRPL4, KIDINS220, SNRNP27, EPB41L1, AHCTF1, USF3, ERBB3, CREBRF, DST, MAGED2, CFAP276, R3HDM2, TMEM63A, PLEKHG4B, TMC6, ZSWIM9, SPPL3, MUC4, CCL25, MAST2, CNTNAP4, PTGER4, HLA-DPB1, LIG1, HAP1, TRPM3, ZNF318, FAM171B, DNAAF5, GIGYF2, SLF2, H2AC14, ANKRD34C, SRSF5, ZNF397, NSMCE1, H2AC1, ICE1, LRFN1, SH3RF2, OSBPL10, CDKL3, ARHGEF1, EPB41L2, CLIP4, RAPH1, PELP1, DIO2, ASAP1, TSPOAP1, RHPN1, C2CD4B, SUPT6H, NSD2, CTTNBP2, LONP1, DDX28, SHROOM1, SP140L, HLCS, PSMD3, ADD3, TEX22, SYNRG, AKAP9, EAF2, MGA, PLK4, NHSL3, RPS6, EIF2AK3, CLASP1, LY9, BCL7B, C9orf152, IQSEC3, NKTR, NRP1, IER2, ADD2, GATA3, SMOC2, MAST4, PCDH1, TTC12, LRRC26, TBX15, PNN, RAP1GAP2, AATF, PPP1R12A, DLGAP3, TSC22D1, PBRM1, LSM14B, PTCH1, ECEL1, GSPT1, MRTFA, PLEKHH2, CUL4B, GPBAR1, ZGRF1, LRRC59, SRSF9, IFT140, NCAM1, SMARCA5, PAGE3, XIAP, CDK18, SPATA31G1, CCNL1, ADCY3, GAB4, CACNB4, F8, SRSF6, SP140, GATA6, PLCH2, CNNM1, PCNX1, BRSK2, CLPB, EMILIN3, SUCLG1, ZC3H14, PLXNC1, NRIP2, CAMK4, KIAA1614, POMZP3, MARK1, FRAS1, GPATCH8, WDR87, RACGAP1, GPBP1L1, KAT6A, UTRN, PGBD5, DZIP1L, CLMP, ALKBH5, BTBD7, RPS6KL1, RFC1, FBRSL1, PDE4DIP, LIN9, CALCOCO2, C12orf56, POLDIP3, SSH1, CATSPER4, SRSF10, ELF2, HGSNAT, ABL1, WNT10A, RUNX1, LRRIQ1, SRSF12, CAMSAP1, PAM16, RIPOR3, PACRGL, DHX8, RAB34, KMT2B, FSD1, TCEAL1, AFG2B, H2AC20, ANKRD44, TEAD3, LRRC71, SPATA31C2, ZC3H11B, SPEG, ATM, PLCH1, SPHK2, INF2, ABCA8, KBTBD6, TMCC2, SUN2, RNF44, CKMT1A, SCML2, MCPH1, NAT10, SPATA31C1, ARHGAP22, ARHGAP19, RESF1, MLIP, SRGAP3, DGKH, C10orf105, PRAC2, COL26A1, MTDH, FAM76A, CPAP, PABIR3, TET1, FBXW7, PPRC1, TTYH1, EDN2, CDCA8, CPSF7, TTLL3, SRRD, PPP1R3A, FBXL14, SCUBE1, USP24, SOX7, MORC3, JCAD, NAV2, TTLL8, PNMA3, TMEM171, ASAP3, APEH, GSE1, FOXJ1, KIF13B, CHRM5, KCNN2, YAF2, IRAG2, SPAG9, ZRSR2, URI1, NFATC2IP, H2AJ, ZDHHC1, BTBD2, TMPRSS9, SPEN, IPO7, TBC1D4, LINGO4, KRT8, MYCN, FAM186A, OSBPL6, ARHGAP20, PACS2, CCDC61, SMARCAL1, CIC, SEC22C, FAM53A, SUMF2, CDK13, CDK17, SREK1, TRIM29, GIT2, CELSR1, ZNF644, DNAH7, VWA5B1, TMEM44, LUC7L, PHLPP1, BAZ1A, FNIP2, GLI1, H2AC12, MINAR1, BRD9, ACIN1, ACTMAP, SHARPIN, FYRD1, HTR2A, KIF18B, ZC3H11A, PLXNB1, KDM2B, CKB, KDM5D, NAGPA, CRTC2, CRAMP1, EMD, THSD4, CCDC69, MOV10L1, H2AX, NUMA1, KDM3B, TOPORS, CLPX, RIMS2, CEP170, PCNX4, VWA3A, PHLPP2, ARL6IP4, MDC1, LUZP1, LENG8, KIF13A, BSPRY, CDV3, SDHA, KLHL25, OR7D4, JMJD1C, CACNA1G, HRH4, CACTIN, H2AB1, MARK4, TRIM2, CPA6, HPS6, SLC6A6, PCDH7, PKN2, RANGAP1, MCRS1, CIAO3, ENTPD5, ESPN, SMTN, MAP3K13, WDR18, SLTM, RIPK4, CACNA1I, LRRC27, CACNA1S, MYO18A, TMEM204, CCDC197, C8orf58, FRYL, ACAN, GOLGA7B, RP1L1, DENND5B, ZFP92, COMT, PHF20, TTC14, PPP1R26, ARHGAP42, CHST11, PRAM1, MPO, RGCC, RNF175, FXR2, P2RX5, ABCC2, RBMX2, FAM107B, PHRF1, LMOD2, CATSPERT, TMA16, SCAF4, SMARCA4, CCDC148, PDE1C, COL6A2, CXorf66, NYAP2, PRR23D2, PLEC, TATDN2, HMBOX1, INO80B, WWC1, TRA2A, TSEN54, NCOA7, GSDME, SETBP1, CFAP44, BEND6, SLC16A13, TMEM237, PABIR2, PARP12, PLEKHJ1, TPCN1, RP1, ABI3, NYX, TRPV1, ADGRG4, MUC5B, SPATA20, RSRP1, PI4KB, TJAP1, DLC1, DEFB112, SNRNP70, DAXX, FYCO1, PRAG1, EIF4ENIF1, DNMT3B, SHKBP1, TANGO6, C5AR1, RASGEF1A, TSNAXIP1, GPR142, RASA3, HERC2, HAND2, RGS12, TRABD2A, H2AC11, LSR, DYNC1LI1, CLCN4, AIFM2, ZNF827, VEPH1, NKAPL, HCN2, PCMTD1, PPARGC1A, GATA2, PNPLA7, TSHZ3, ZFC3H1, VXN, CDC42BPA, FAM47C, ANKS1A, LRRC24, ALS2, SRBD1, FRY, CSTF3, DVL3, RCOR3, TCP11L2, ITM2C, TDRD1, MTUS1, CLK2, SP1, BRD10, RPL17-C18orf32, SCN9A, GBP1, SHANK1, MAPT, ACYP2, AOPEP, MBD5, AUTS2, C12orf60, SEMA4B, IQSEC1, PGS1, FRMD4A, TBC1D16, EHMT2, BCORL1, ITPKB, ZNF592, JAKMIP2, TRIM56, PNPLA6, NCOA6, BCLAF1, PPARD, GCG, ANK3, ROR1, FGD1, ROBO4, TSTD2, CEP164, EEIG1, GALR3, GRIN2D, EQTN, AGBL1, PRB1, AHNAK, HOXB6, DMD, RYBP, RSBN1, CEP95, RBM27, ECSIT, CCDC24, NAA35, OVCH1, MTMR3, SCRIB, SHANK2, PABIR1, GSC2, HDGFL2, CREBBP, PNCK, LOX, CDCA2, RPS16, ANKRD17, FAM151A, ANKRD18B, KRT26, CLDN34, ZCCHC17, PEX5L, UBL7, TMEM18, LTN1, CLEC11A, BMX, NCOR1, CDCA7L, CEP295, ZNF839, ZNF703, RIPK2, RBBP6, PPP1R1A, AJM1, PTGDR2, EIF4G3, USP51, ERC2, OLFML2A, TMEM67, ATRX, RBM26, HIVEP1, RPS6KA4, ERC1, RAP1GAP, RGS7BP, EPRS1, TG, LZTR1, GPC2, IKBKB, COL9A2, APC2, TTN, MAGEE2, PIGS, ARHGAP40, WDFY3, MAPRE2, EVI5L, RIPOR2, MB21D2, KIF3B, MEI1, ZFP91, TTLL5, ADGRE3, DCPS, CLIP3, NEU3, ELMO3, PRELID1, NDUFS4, RSRC1, PROCA1, ARHGEF17, KRT2, RIMS3, EMCN, KMT5B, TXNRD3, FOXL2, PDZD2, MTSS2, CARD14, RELN, CHD9, RBM15, RTN4R, LPCAT4, WEE2, ABCA6, LARP1, RFXAP, HJURP, TIPARP, PAK5, TBCE, INA, COL17A1, MAB21L4, P2RY4, GATA5, MTCL2, ANKRD12, RIMS1, BBX, TRIO, DBF4, CCDC142, CACNG8, CXXC4, UBN1, RMC1, CPEB1, PRPF38B, CHD3, PRP4K, CCDC121, NT5C3B, KCNE3, HEPACAM, GALNT9, AFF3, TRPM7, MSRB2, DBN1, MYC, PC, NKAP, BANK1, BAZ2B, PHACTR3, PIEZO1, MPV17L2, STPG2, PCYT1B, VEGFA, CROCC, FAM47A, MACF1, DENND2B, ZRANB2, CACNB1, CACNG2, MSL3, CRACDL, SIX5, ADAM22, TIAM2, CABS1, FGF12, RANBP6, PAIP2, VAV2, BAHD1, TWIST1, NOLC1, NACAD, SRSF2, STBD1, EP300, SLC9A7, TRA2B, NEK11, DAB2IP, SIPA1L1, AKAP17A, VPS72, MTPAP, MTMR2, MYO9A, LIMD2, POLG, PCARE, TMEM64, FOXD4L6, INO80, CACNA1A, CBX2, PRRC2C, ACTR3C, H2AC21, MASTL, TMPRSS13, NRG2, WNT6, ARHGAP44, UBE2E1, NRIP1, ZC3H13, ACSS2, APC, TASOR2, ATPAF2, GBP3, ZNF516, TUT4, REXO1, FAM117B, GAK, ADAMTS12, UBR4, APPL1, DGAT1, CLIP1, EIF3E, SLC4A8, IL1A, FAM13B, SRRM4, IRS2, NOTCH4, GATA4, FEM1A, OLFM4, USP22, DBNDD2, MRPL34, SRSF11, PUS1, PECR, SCAF1, H2AC7, RNF157, ZNF407, BTBD19, ATAD2B, C19orf38, NEO1, SYT17, PRKD2, SPRED3, SNURF, GPATCH1, FAM184A, SACK1D, MAGEB6B, SNIP1, CCDC166, MKI67, BNIP3L, RBM39, OPN4, DGKK, DLG5, FAM184B, SLC27A6, MCF2, ANKRD52, MROH1, ARHGAP6, ATP9A, ZC3H18, LYRM4, CYP27B1, CAMK1G, SRSF8, MTM1, JPH4, ZP3, THRAP3, FNIP1, MAP7D3, CCDC60, USP43, ANKS1B, CDC42EP4, C20orf141, MDN1, TET3, H2AC6, ROBO2, SPECC1, PIK3C2A, MAMDC2, ZNF446, DAPK3, PHLDB3, ZZEF1, MAST1, GMDS, BPTF, ESR1, SCHIP1, LSM14A, FXR1, BRWD3, JPH3, HYKK, PPM1H, ZNF280A, PCYT1A, IKZF4, DDX46, WDR49, NUSAP1, SLC49A3, MPV17, HIRIP3, MED1, RUFY1, RAB11FIP1, MUC16, QRICH2, PRKCG, CREBZF, PPP3CB, HMCN1, TDRD5, ANKRD34A, GSPT2, MLH3, ZNF280C, GGT7, BRCA2, ANKRD63, CHUK, ZNF385D, NOP2, DMTN, PRPF40A, PNISR, CHFR, CHRND, ATP2B3, WRNIP1, MDFIC, KCNMB3, PRR36, WAC, PRR19, ENTREP3, SYBU, CHURC1-FNTB, NT5C1B, PRDM2, DNTTIP2, CWC22, PAGE4, SLC9A3, RPS6KA2, WNK3, STMND1, FAM161A, BRF1, PTK2B, ARPP21, POMT2, ZNF540, DENND4C, LUC7L2, CASR, ASTN2, MICALL1, MTMR14, ITGAL, BRD3

Column: 41598_2017_5960_MOESM5_ESM.xlsx-Supplementary_Table_5-Unnamed_5
Caption: (PKSP) search to identify novel putative substrates of these kinases. The resulting search produced 1234**5**  Supplementary Table 5
Genes (211): EP400, TOPBP1, ZRANB2, UBR5, PHC3, CRTC2, CLIP4, ADGRG4, RAD23B, HDGFL2, PGBD5, GSK3B, NRG3, UBE2E1, TCF4, MAGED2, ABCD4, SEC14L5, UBQLN4, PNISR, GOLGA8B, XPC, SRGAP1, RNF223, THRAP3, FAM117B, ACIN1, GRAMD1B, KLF4, RPA1, TTC14, PNN, CABP1, LUC7L2, CCNL1, OTX1, GBF1, BLOC1S3, TTC28, CHD9, KIAA1210, PXN, PHACTR4, DSN1, NRG2, RNPS1, UNC13D, ACLY, IFI16, DBNDD2, ARHGEF17, UIMC1, MMS22L, ITSN2, AGFG1, CWC25, PTGER3, SERTAD4, ZNF185, PLPP6, BRAP, CDK13, KCNMA1, CDK11B, CASTOR1, PKHD1, SPECC1L, LRIG1, MEOX1, AHDC1, LSM14B, CLCN2, ARID1A, TCF20, MAP3K1, SCUBE2, ZNF703, MAP3K7, GARNL3, TMEM121B, ZNF385C, CDK5R2, PPRC1, MLLT3, SNX19, DVL2, CACNG2, BFSP2, LRRC41, IL9R, SRRM2, EGR2, MYO15B, BICDL2, CCDC197, CLASP2, PTGER1, CLASP1, YY2, IQSEC2, MAGEB4, MMP14, POU2F1, SETD1A, ARID4B, B4GALT2, CLASRP, SCAF1, SRGAP3, CCNL2, HLA-C, ABLIM3, OSBPL10, PCLO, RNF121, ARHGEF28, DCP1A, PATJ, RAI1, HIVEP3, CACNG4, NFE2L1, RASAL1, MBNL1, CACNG3, GFER, ARHGAP42, PCCA, PWWP2A, HOXD13, SYNDIG1L, RPTOR, MAST1, INCENP, MICAL2, TBC1D5, PPIE, RERE, BCL6B, NR4A1, MLLT6, PRELID1, MEX3A, MTDH, TBX3, RP9, RAP1GAP, VAV2, CHFR, CAMSAP1, FARP1, IRF2BPL, AKAP6, AMMECR1, AGO2, LZTS2, TTC31, NEU3, BPTF, MUC17, FRMPD3, ZBTB4, ITGB1BP2, EFCAB8, MOCOS, MTHFD1, IMMT, OSBPL6, UBAP2, MMRN2, IL33R, CDK11A, SWT1, TACC2, RSRC1, MYC, SORBS1, NCAM1, CCDC39, ZC3H18, DAXX, UNC13B, ANAPC16, RIMS2, MRC2, PRRC2C, FSD1, KMT2A, LYRM4, SOWAHB, FAM222A, ATN1, TRIP12, GJA1, CHIC1, TONSL, SLC12A2, MEX3B, CACNG8, BCR, NUP58, FHDC1, PODXL, PHRF1, ERF, TNRC18, SP4, DNAJC6, BRAF, ARHGAP4, ARHGAP33

Column: 41598_2017_5960_MOESM5_ESM.xlsx-Supplementary_Table_5-Unnamed_6
Caption: (PKSP) search to identify novel putative substrates of these kinases. The resulting search produced 1234**5**  Supplementary Table 5
Genes (131): ATXN2, NLRP3, SPSB2, CDR2L, TJP2, BEST2, WNK3, SH2D7, OR5AK2, DESI2, CCDC40, HERC1, MAOA, POLR2B, WNK2, CAP1, GALNT2, OBSCN, C14orf93, STAT3, ATP6V1B2, SYTL3, SAMD9, DDX31, FEN1, KIAA0319L, CHIT1, PMS1, EMSY, VWA3A, USH1G, ENDOD1, FEM1C, KIAA0319, VPS52, ALK, PRR23E, KIF1C, MICU3, SRD5A2, ATP13A3, WNK4, FAM227B, PDE8B, PTPRS, MYO1D, CEP164, MTREX, MTCL1, PTPN11, B4GALT5, ANO6, MYO9B, AGO2, SLC16A4, SPEG, PLXNB2, ERGIC1, KMT5A, ERICH1, ZBTB33, TBC1D12, KLK1, WDR54, SLU7, DPYSL4, TECPR2, TENM4, AK8, NT5C1B-RDH14, KLHDC8A, MYO19, EPS8L1, COX7A2L, VASP, XG, GRB2, NT5C1B, METTL1, MTF2, LRRK2, MTMR3, CHST12, FSD2, FAM169A, ADGB, CELSR1, FNDC1, FBXW12, TEX26, DCHS1, FRS2, PSPC1, RBM46, GJB5, CDH16, CPED1, P3H2, FBXO39, CDC42EP2, ADGRF3, B9D1, TTN, TRIM4, FEM1A, TMEM260, LTK, FCGBP, ATIC, DUS3L, ARHGAP29, ARHGDIG, ZNF107, CHD4, SRCIN1, SHOX2, OGT, GLTP, BACC1, CLPX, ARHGAP35, F12, VPS9D1, SLC27A6, SFPQ, KIAA1210, PCNX4, APOC2, BLTP1, GNA13, PIKFYVE

Column: 41598_2017_5960_MOESM5_ESM.xlsx-Supplementary_Table_5-Unnamed_7
Caption: (PKSP) search to identify novel putative substrates of these kinases. The resulting search produced 1234**5**  Supplementary Table 5
Genes (87): COL17A1, KLF12, PRICKLE3, SRRM1, UBTF, FLG2, ITGB1BP1, VCF1, RIMBP3C, PCBP2, PHLPP2, OBSCN, SETD1A, SPRED3, PCIF1, PLEKHG4B, CHD9, TNIK, AFF3, ULK1, HSPB7, NKX6-1, SNAPC4, ATXN7, SREBF2, TAB2, CNOT3, MEX3B, EDC4, FOXF2, ENG, CCDC39, MUC3A, ADRM1, IRS1, MED1, TULP2, RIMBP3B, POU2F2, DLX2, CASR, JCAD, CELF1, PPP1R12A, NAV3, HOXD13, TGFBR3, KDM6B, RUNX1T1, PRR13, MPRIP, NBEA, UBL7, TSHZ3, ZMYND8, SOCS1, CXXC4, RLIM, BHLHE22, RIMBP3, RUVBL2, IL4I1, ITSN2, MLLT3, FAM193B, CUL4B, BRPF1, ZFC3H1, MUC16, NFE2L1, ZCCHC10, BRDT, UBE2E1, FUS, CLEC16A, NUFIP2, CCNT2, NOL4, ATXN7L1, SCAF1, VPS35L, PRG4, DYRK1A, DCAF5, TNRC18, DACH1, DIP2B

Column: 41598_2017_5960_MOESM5_ESM.xlsx-Supplementary_Table_5-Unnamed_9
Caption: (PKSP) search to identify novel putative substrates of these kinases. The resulting search produced 1234**5**  Supplementary Table 5
Genes (506): PPARGC1B, COBL, FAM227B, TTN, NBEAL2, WNK2, BCAR1, EMILIN2, FRMPD2, PDE1B, SCUBE1, NPAS2, SALL2, GTSE1, RBM20, NDUFA10, HEY1, KCNQ1, GPSM3, KIDINS220, OTOP3, TIMM17A, TENM2, IKBKE, DDX28, CYS1, CAV1, BOD1L1, SPHK2, EXPH5, STXBP5, KIAA1549L, KIAA1614, NKAPL, PLCB2, SLC9A3, GLI1, RAB32, WAC, PRRT4, SPATC1, PPARD, TBC1D15, CPD, NOLC1, UBAP2, RNPS1, ACSL6, ATF6B, PHLDA1, SMTN, HTR2A, MUC5AC, MYC, ESYT2, PHRF1, MRC2, SOFU1, LURAP1L, TACC2, OSBPL7, TMEM74, CDCA7, DDX52, PLEKHG3, LRRC37A2, MIA2, MAN2A1, POPDC3, WDR19, PRPF40A, VWA5B2, KIF13A, CRAMP1, XYLB, HCN4, MYO18A, USP31, SPAG11B, EEIG2, ITPR2, ZNF827, CBX2, CLASRP, RAP1GAP, FAM13A, PAIP2, ANKRD17, SLC1A2, ZDHHC14, BRWD1, TRIM67, MAPK8IP1, TP53BP2, SLC36A1, KLC3, EMILIN3, SYNE1, FBXW4, CFL1, ZBTB22, NPC2, ONECUT1, PHACTR2, LPAR1, FSIP2, TSC22D1, GAS2, SLC4A7, N4BP2, PLEKHH2, LRP2, ENTHD1, CEP126, CBY1, RASIP1, TEX14, PLEC, TBX3, DENND4A, EAF2, SOS1, YAE1, SH3RF2, SPECC1L, RSRC1, DST, TSC2, CAMSAP1, PPEF2, MAST3, BLTP1, DLGAP3, AKAP9, WWC1, RPS7, CCNT1, UBR1, SMG5, GIGYF2, WNT10A, IL9R, SRSF8, MDP1, PLA2G4C, PCLO, ABCA3, HPS5, NAV2, ACLY, FGFR4, RAB11FIP1, AP3B2, CEP192, PLXNC1, KANSL3, DHX30, HDAC4, HERC2, H6PD, ZNF512, SACK1H, FN1, ELF2, POLD3, CDSN, CAV3, PHACTR3, LOC400499, PRKD2, ANK2, MST1R, PIGS, ST3GAL5, RFX8, PDE12, MEGF8, EVI5, GATA1, MINDY1, TCEA3, PUM2, FRY, SRCAP, UBE2J1, SCNN1D, FLT3, FRMD4A, PIAS2, WNK4, LRRC37A3, LYSMD2, NRL, TRIM28, CASS4, DDX11, LCA5, TTC16, ATP13A2, POLQ, SLC52A2, MEGF10, PRELID1, NFATC3, KIF13B, DPAGT1, SETD2, ITGB1BP1, MLH1, CCDC60, C11orf87, POU2F2, PNN, JMJD1C, STXBP1, HIVEP1, SUPT6H, ZNF503, TEK, SPRED3, MAP3K9, PRKAA2, AAAS, ANKRD36C, INSC, UVRAG, C19orf38, BFSP2, STOML2, SIMC1, CDK17, PDHA2, SERINC3, PAGR1, ZRANB1, ARX, ASH1L, FAM114A1, S1PR3, KCNH7, IPO7, CHD9, PIAS1, TCOF1, RALGAPA2, ZC3HAV1, ITSN1, ESPN, EPC1, SPAG7, SLC12A9, PANK2, SMG1, TTC14, CAPRIN2, MAGEC1, IGSF9B, GPRIN2, CYB561A3, CABS1, PLEKHA5, EPB41L1, SPECC1, EVI5L, RNASET2, CSN2, UMODL1, PXN, TBR1, ZIC1, CUBN, RALGAPA1, EML2, PCDHB1, LUZP1, TMEM270, CCDC166, NDRG1, ELF1, BLNK, ANKRD11, TSEN54, OTOG, RIPOR2, APC, TBC1D5, KIF3B, TNR, DOP1B, ZFYVE28, STRA8, BMPR2, CSMD3, TTC12, LRTM3, CD72, VIM, FARP1, TYR, EEA1, BRWD3, SPO11, PRKAA1, TAB2, MEX3C, GARIN1B, SH3KBP1, ARHGEF28, WASHC2C, TTC6, ITSN2, HEATR5A, SPAG11A, ARHGEF18, FCHO1, CBFA2T2, SETD1B, LILRB5, CNNM1, CSMD2, GNG12, RAP1GAP2, NAV3, EIF3A, CIAO3, AGAP2, ZNF462, CEP350, FRAS1, ZDHHC16, SRRM4, CIC, DGKK, WNK1, BRD3, MCC, MYO9A, MRPS22, PRRT3, MAP4, PRDM2, KNTC1, STAB2, MEIOC, RMI1, PPP1R12A, UBE4B, PRUNE1, CRY1, SYCP2, TMC2, LPAR3, PREX2, NKTR, FSBP, PCSK1, DCHS1, CHERP, PHF1, TBX22, PLEKHG2, ANK1, ODF4, POU6F1, ANKHD1-EIF4EBP3, ST3GAL6, HDAC9, NSD2, HDAC5, PKHD1, GCN1, DBNDD2, ROBO4, MICALL1, HMGCLL1, NYAP2, TMEM179, MTUS1, CFAP97, LRRC37A, CSMD1, BICRA, DACT3, KLHL25, CRY2, AJM1, ITPKB, ZZEF1, PBRM1, SLC52A1, TSHZ1, KIAA1549, CARMIL3, FOXI1, ADRB1, SACK1G, XRCC2, ASAP3, TNC, BCLAF1, SEZ6L2, TSHZ3, RIMS3, PDE11A, ZNF280D, SLC4A2, ACIN1, TIPARP, INPP4B, KIF27, ANKRD50, MAGEB6B, KLHDC9, MAP2K7, CROCC2, DAPK1, HECTD1, STAR, RPS6KB1, EMCN, DHX37, RIMS4, ETV2, NOTUM, AIRIM, POU2F1, TBC1D4, PHGDH, SETD1A, PHF24, SRRM1, GSS, KLHL35, IGFN1, MRGPRD, SCUBE2, TENT4A, PNPLA2, EEIG1, MUC16, CDK18, CPEB1, ARGFX, UFL1, VSIG10L, CDKN2AIP, MUC3A, PRR32, FBN3, CFAP91, ACTRT2, DVL2, CDC25B, MRPL34, ZC3H18, MGA, ZNF598, TMEM216, ZC3H6, BRD2, ACAN, POLR2I, ECI2, ZDHHC1, CHFR, PI4KA, SRRM2, CTTNBP2NL, ANKRD36, RIMS2, IGF2R, PTF1A, MAN2A2, UBR5, KLHL21, ARRDC1, PSMD11, SLC36A3, BEST4, NCDN, SKIDA1, MLIP, APC2, ECT2, NPAP1, SIX5, ARL6IP4, PKD1L1, AP4B1, FHDC1, MTHFD1, FAM161B, SLC25A16, IER3, ZRANB2, PRUNE2, ITPR3, REEP1, AMBRA1, EGFR, TSPOAP1, CFTR, DYRK1A, RNF223, SRSF11, COA8
